Paper: PMC8327775
Gene lists read by software from the paper's tables and supplementary files (Rummagene). Names were converted to human gene symbols, whatever the organism studied; row order is not kept.

Column: DataSheet_1.doc-1-PCDHB17P
Caption: RNA (sh-PCDHB17P-1, sh-PCDHB17P-2) and negative control (sh-NC) were produced by RiboBio (Guangzhou, China) ( **Supplementary Table 1**)  Click here for additional data file
Genes (6): MELK, PDGFD, FGF2, VEGFA, PDGFC, AGGF1
